Paper: PMC4647097
Source: Rummagene, which extracts columns of genes from supplementary tables. Genes are given as human symbols even where the study used another organism, and not in the table's order.

Column: ajas-28-11-1573.nxml--Genes
Caption: according to the manufacturer’s instruction. The primer pairs for the genes are presented in **Table 2**  Primer sequences and accession number used for measurements of selected genes using RT-PCRB2MKISS1GPR54GNRH1GNRHRFSHβLHβStAR3β-HSDCYP11A1CYP17A1CYP19A1FSHRLHR
Genes (9): B2M, CYP11A1, CYP17A1, CYP19A1, FSHR, GNRH1, GNRHR, KISS1, KISS1R
